Paper: PMC6128905
Gene lists read by software from the paper's tables and supplementary files (Rummagene). Names were converted to human gene symbols, whatever the organism studied; row order is not kept.

Column: 41467_2018_5692_MOESM8_ESM.xlsx-Sup_Data_6-Supplementary_Data_6--Genes_identified_with_characteristics_similar_to_PIP5K1A
Caption: proteins enriched at least half as well as PIP5K1A in both assays (Supplementary Data **6**)  Supplementary Data 6
Genes (50): AAAS, ABHD12, BMPR2, BRAF, CCNY, CEP104, CNNM3, CSNK1G3, DCUN1D3, DEPDC1B, EFNB1, EFNB3, EPHA3, FAM234A, FLOT1, HYCC1, KIRREL1, LAMTOR1, LRRC59, LYN, MARCKSL1, MBOAT7, MCAM, MTM1, NDUFAF2, PHLDB1, PHLDB2, PIP5K1A, PKP2, PKP4, PSEN1, PTK7, SCARB1, SELENOS, SENP1, SIRPA, SLC23A2, SLC30A5, SLC39A6, SLC5A3, SLC7A11, STX3, STXBP3, TULP3, VANGL2, VEZT, VTI1B, WDR20, ZDHHC18, ZDHHC20

Column: 41467_2018_5692_MOESM6_ESM.xlsx-Sup_Data4-Supplementary_Data_4_-_Gene_Enrichment_score_of_all_the_BirA_-RASG12V_interactome_genes_in_the_CRISPR_Cas9_loss-of-function_screen; 41467_2018_5692_MOESM6_ESM.xlsx-Sup_Data4-Unnamed_5; 41467_2018_5692_MOESM6_ESM.xlsx-Sup_Data4-Unnamed_10; 41467_2018_5692_MOESM10_ESM.xlsx-Sheet2-Unnamed_1
Caption: a single-guide RNA (sgRNA) lentiviral library comprised of five different sgRNAs against nearly all (**4**)  Supplementary Data 4
Genes (474): AAAS, ABCC5, ABCD3, ABCE1, ABHD12, ACSL3, ACSL4, ADAM17, ADAM9, ADD3, AFDN, AHNAK, AKAP12, AKAP5, ALDH3A2, ANKRD13C, ANKRD26, ANKRD50, ANO10, ANXA1, APBB1, APLP2, APP, ARAF, ARC, ARF1, ARF4, ARF6, ARFGAP1, ARHGAP1, ARID1B, ARL13B, ARL6IP5, ATF3, ATG2B, ATG9A, ATL1, ATP1A1, ATP2B1, ATP2B4, ATP6AP2, ATP7A, AUP1, AURKB, BAIAP2, BCAP31, BCL2L13, BLZF1, BMPR2, BRAF, BSDC1, BSG, C2CD2L, CACHD1, CADM1, CALR, CAMLG, CANX, CCDC47, CCDC88A, CCN5, CCNB2, CCNY, CCP110, CD276, CD46, CD99, CDC42, CDC42BPA, CDC42EP1, CDC42EP4, CDCA3, CDK16, CDK4, CDK5, CDKAL1, CEMIP2, CEP104, CHCHD3, CHMP6, CHMP7, CISD1, CISD2, CKAP4, CLCC1, CLCN7, CNNM3, CNP, COLEC10, CPA4, CPD, CPNE8, CSNK1G3, CTNNA1, CTNNAL1, CTNNB1, CTNND1, CUX1, CXADR, CYB5R1, CYP51A1, DAG1, DCBLD1, DCBLD2, DCUN1D3, DDRGK1, DEPDC1B, DHCR7, DHFR, DHRS7, DLG1, DLGAP4, DNAJC1, DNM1L, DRG1, DSC2, DSC3, DSG2, ECE1, EFCAB5, EFNB1, EFNB2, EFNB3, EFR3A, EFR3B, EGFR, EHD1, EIF2S3, EIF3F, ELK1, EMC7, EMC8, EMD, EPB41L2, EPB41L3, EPB41L5, EPHA2, EPHA3, EPHB2, EPN2, ERBIN, ESYT1, ESYT2, EXOC4, F11R, FAF2, FAM114A2, FAM171A2, FAM234A, FAM91A1, FBXO5, FGFRL1, FLOT1, FLVCR1, FTSJ1, FUNDC2, GEN1, GJA1, GJC1, GNAS, GOLGA3, GOLGA5, GOLGB1, GOLPH3L, GORASP2, GOSR1, GPR107, GPR50, GRK6, HAL, HK1, HLA-A, HM13, HMOX1, HMOX2, HSD17B4, HSDL2, HSPA8, HYCC1, HYCC2, IFNGR1, IGF2BP3, IGF2R, IL6ST, INSR, IRS4, ITGA6, ITGB1, ITM2B, ITM2C, JAG2, JAM3, JPH1, JUP, KIAA0319L, KIDINS220, KIRREL1, KLRG2, KTN1, LAMTOR1, LBR, LEMD3, LGALS7, LLGL1, LMAN1, LMNB1, LNPEP, LPCAT1, LRIF1, LRP6, LRRC57, LRRC59, LSR, LYN, LZTR1, LZTS2, MAP4K3, MAP4K4, MARCKS, MARCKSL1, MARK1, MARK2, MARK3, MARVELD2, MBOAT7, MBTPS1, MCAM, MCL1, MDH2, MEAK7, MINK1, MMGT1, MPP7, MPZL1, MTM1, MTR, MVB12A, MYO1B, NCCRP1, NDC1, NDRG1, NDRG3, NDUFAF2, NECTIN1, NECTIN2, NECTIN3, NEK6, NEO1, NF1, NF2, NHERF2, NHSL3, NIBAN2, NISCH, NOTCH1, NOTCH2, NSDHL, NUP155, OCLN, OSBPL8, OSR2, PAG1, PAK4, PANX1, PCDH7, PCDH9, PDXDC1, PEAK1, PEX11B, PGRMC2, PHLDB1, PHLDB2, PIP4P1, PIP5K1A, PKP2, PKP4, PLCB1, PLCH1, PLD3, PLEKHA5, PLEKHO1, PLK1, PLSCR1, PLSCR3, PLXNA1, PPFIA1, PPFIBP1, PPIA, PPIF, PPIH, PREB, PRXL2A, PSEN1, PTAR1, PTK7, PTPN1, PTPN9, PTRH2, RAB10, RAB11B, RAB13, RAB14, RAB1A, RAB21, RAB23, RAB2B, RAB6A, RAB7A, RABL3, RAF1, RALA, RALGPS2, RAN, RAP1GDS1, RAP2C, RAPGEF6, RELL1, RER1, RFT1, RHBDD2, RHOA, RNF185, ROBO1, ROR1, RP2, RRAGC, RSPRY1, S100A16, SAR1A, SC5D, SCAMP3, SCARB1, SCD, SCYL2, SEC23IP, SELENOS, SEMA4C, SEMA4D, SENP1, SFT2D1, SHISA2, SIRPA, SLC12A2, SLC16A1, SLC19A1, SLC1A3, SLC1A5, SLC20A1, SLC23A2, SLC29A1, SLC30A1, SLC30A5, SLC30A6, SLC30A7, SLC33A1, SLC35A2, SLC35E1, SLC38A1, SLC38A2, SLC39A10, SLC39A14, SLC39A6, SLC3A2, SLC4A2, SLC4A7, SLC5A3, SLC6A15, SLC6A6, SLC6A8, SLC6A9, SLC7A1, SLC7A11, SLC7A2, SLC7A5, SLC9A1, SLITRK5, SNAP23, SNAP47, SNX3, SOAT1, SPECC1, SPG21, SPRY4, SRC, SSR1, STEAP1, STEAP3, STIM1, STOM, STX10, STX12, STX18, STX3, STX6, STX7, STX8, STXBP3, STXBP6, SURF4, SUSD5, SYAP1, SYTL4, TACC1, TBC1D10A, TBL2, TFAM, TFRC, TGM1, TGOLN2, TIAM1, TMCO1, TMED8, TMEM109, TMEM115, TMEM161A, TMEM209, TMEM214, TMEM230, TMEM237, TMEM51, TMEM87A, TMEM9, TMF1, TMPO, TMX1, TMX4, TNFAIP8, TOR1AIP1, TOR1AIP2, TP53I11, TPD52L2, TRIP11, TUB, TULP3, TYMS, UACA, UBE2J1, UBIAD1, UBTD1, UBXN4, UNC5B, USE1, USP33, USP6NL, VAMP2, VAMP3, VAMP4, VAMP7, VANGL1, VANGL2, VAPA, VAPB, VAT1, VEZT, VKORC1L1, VMA12, VPS33A, VPS45, VPS54, VRK2, VTI1B, WDR20, WDR6, WLS, XPR1, YES1, YIF1A, YKT6, ZDHHC13, ZDHHC18, ZDHHC20, ZDHHC5, ZDHHC8, ZFPL1

Column: 41467_2018_5692_MOESM3_ESM.xlsx-Sup_Data1B-Identification_of_known_RAS_interactors_from_the_proximity_labeling_screen
Caption: beads and subjected to quantitative bioanalysis by liquid chromatography tandem mass spectrometry (Supplementary Data **1a**)  Supplementary Data 1
Genes (54): ABL2, AFDN, APP, ARAF, ATG3, BCAS3, BRAF, BRAP, BZW2, C1QL4, CALM1, CBL, CD2AP, CYP51A1, DUSP12, DUSP22, EEF1A1, EGLN1, ELAVL1, ERBIN, FLNB, GATAD2A, HNRNPC, INSR, MAP2K1, MOCS2, MTHFD1, NCBP2, NEDD8, NF1, NHERF2, NUP107, PAPOLA, PIK3C2A, PIK3CD, PIK3R1, RABGGTB, RAP1GDS1, RHEB, RTN1, SLC4A9, SNRPE, SNX17, SOS1, SPATS2, SPRY2, THRB, TIAM1, TMEM185A, TPR, TTC1, UQCRC1, VAT1, VDAC3
